Paper: PMC6201961
Source: Rummagene, which extracts columns of genes from supplementary tables. Genes are given as human symbols even where the study used another organism, and not in the table's order.

Column: pgen.1007678.s004.xls-Primary_Tumor-Unnamed_6
Caption: Coverage statistics and the variants identified in each tissue are reported in S1 and **S2**  List of Prioritized Variants in cervical lymph node metastasis.(XLS)  Click here for additional data file
Genes (5): BRD3 RET PDGFRA ROS1 ERBB3

Column: pgen.1007678.s004.xls-Level_IV_Lymph_Node_Metastasis-Unnamed_6
Caption: Coverage statistics and the variants identified in each tissue are reported in S1 and **S2**  List of Prioritized Variants in cervical lymph node metastasis.(XLS)  Click here for additional data file
Genes (22): BAP1 RET TFE3 USP9X FANCD2 ROS1 CDH1 NSD1 DCC DICER1 NOTCH2 KIT PRKDC GDNF RNF213 SETD2 KAT6A TET2 RALGDS SAMD9 WRN NOTCH1

Column: pgen.1007678.s004.xls-Lung_Metastasis-Unnamed_6
Caption: Coverage statistics and the variants identified in each tissue are reported in S1 and **S2**  List of Prioritized Variants in cervical lymph node metastasis.(XLS)  Click here for additional data file
Genes (20): GNAS TCF7L1 ROS1 RECQL4 FGFR3 DICER1 WRN MYCN DST PLEKHG5 FLI1 BCR ERCC2 SMO HLF REL AXL RET RNF213 KMT2D
